Paper: PMC8482382
Source: Rummagene, which extracts columns of genes from supplementary tables. Genes are given as human symbols even where the study used another organism, and not in the table's order.

Column: jcbn20-116.nxml--Average_of_normalize_RC_log
Caption: discovered genes, core lists of gene, lists of genes called “KRGS” were included in **Table 2**  Lists of KRGS (Kimchi Response Gene Signature)GenesTPRX1BPIFB6CCR4OR10J3OR14C36ANKRD33BABCA9-AS1LTANMNAT3SPINK13TDHLMOD2ALBACP5RNY5TMEM255AZNF853ABCG5YPEL4COL6A4P1GYG2P1MTVR2CLDN8SYCP1SPDYE4CLEC9AHEPACAM2OLIG2SEBOXMAS1LMLXIPLLINC01508SNORA59ASHANK2-AS3LINC01058FLJ16779CDH15LY6G6ECAPS2LRRIQ1ZNF572LINC00886SULT1C2P1TSPAN32LOC102724434SPATA3-AS1C11orf53RHBDL3SGCGCCM2LSPDYCBLNKMETTL11BLMF1-AS1PSMB9LINC01600FLJ33360SLC4A3LINC01391ANO4HOXC-AS1HIST1H4LARHGAP6SPATA41KIAA1257HRCT1ZPBP2HLA-DPB1LINC01088MYBPHMMP28TTC22IGFBP1SGCELINC00612FTCDNL1LOC283585
Genes (51): SYCP1, POU2AF2, CCM2L, ABCG5, LTA, SPDYC, CFAP92, TPRX1, PSMB9, ANKRD33B, CCR4, SPINK13, RHBDL3, ALB, NMNAT3, NTMT2, HLA-DPB1, TSPAN32, BPIFB6, ACP5, MAS1L, OLIG2, FTCDNL1, SLC4A3, ZNF853, HEPACAM2, CLDN8, H4C13, HRCT1, ZNF572, BLNK, CLEC9A, MMP28, CAPS2, ARHGAP6, MYBPH, IGFBP1, LMOD2, YPEL4, OR14C36, MLXIPL, SGCE, SGCG, TMEM255A, CDH15, ZPBP2, TTC22, SEBOX, SPDYE4, LRRIQ1, ANO4
